Source: Rummagene, which extracts columns of genes from supplementary tables. Genes are given as human symbols even where the study used another organism, and not in the table's order.

Genes (28): ALDH1A3, FOXP1, RB1, BRCA1, ABCC4, ACSL3, KLK3, B4GALT1, CCNE1, HDAC1, GSR, NCOR1, TPD52, ARID1A, SMS, PDLIM5, SPDEF, AR, ITGAV, CTNNB1, KLK4, TMPRSS2, KLK2, SORD, NKX3-1, ELOVL5, UGDH, PHB1
Column: 41698_2025_1158_MOESM6_ESM.xlsx-Tumor_360_gene_set-Androgen_Signaling

Genes (15): HLA-E, PSMB7, LAG3, HLA-DQA1, TAP2, HLA-DRB1, HLA-B, TAP1, PSMB9, B2M, BCAP31, HLA-C, TAPBP, PSMB10, HLA-A
Column: 41698_2025_1158_MOESM6_ESM.xlsx-Tumor_360_gene_set-Antigen_Presentation

Genes (13): BAX, FASLG, FAS, MAPK8, BAD, TP53, GZMB, CASP3, BCL2L1, PMAIP1, BCL2, LMNB1, BCL2A1
Column: 41698_2025_1158_MOESM6_ESM.xlsx-Tumor_360_gene_set-Apoptosis

Genes (13): CHMP2A, GABARAP, SQSTM1, RB1CC1, PIK3R4, ATG2B, ATG101, MLST8, EIF2AK3, ATG4B, MTOR, ERN1, RPTOR
Column: 41698_2025_1158_MOESM6_ESM.xlsx-Tumor_360_gene_set-Autophagy

Genes (8): BLK, MS4A1, SPIB, CD22, STAP1, BANK1, FCRL2, CD19
Column: 41698_2025_1158_MOESM6_ESM.xlsx-Tumor_360_gene_set-B-cell_Function

Genes (10): LILRB3, MALT1, CHUK, CHP1, AKT1, PIK3AP1, AKT3, NFAT5, VAV3, CR2
Column: 41698_2025_1158_MOESM6_ESM.xlsx-Tumor_360_gene_set-B-cell_Receptor_Signaling

Genes (46): ITGB1, PGF, CTNNA1, COL6A1, CDH1, RAF1, PARVA, ITGAV, ITGA1, ITGB8, ROCK1, ITGAM, CTNNB1, ITGAX, ITGB6, ITGA8, DOCK1, LAMA2, COL4A2, LAMB1, ITGB3, CAV1, LAMC2, MYL9, FLT4, COL6A2, ITGAL, LAMB3, ITGA11, PARD3, COL4A1, CTNND1, LAMC1, JUP, RAC3, LAMA4, ITGB5, PAK2, FBLIM1, ITGA5, ITGB2, CDH11, COL6A3, CDH5, ROCK2, PDPK1
Column: 41698_2025_1158_MOESM6_ESM.xlsx-Tumor_360_gene_set-Cell_Adhesion_Motility

Genes (20): CCR7, CCL2, CCR4, CXCL9, CCR2, CCR1, CCR5, CXCL11, CXCR2, CMKLR1, CCL19, CXCR4, CXCL10, CXCR6, ACKR2, CCL4, CCL21, CCL5, ACKR3, CCL13
Column: 41698_2025_1158_MOESM6_ESM.xlsx-Tumor_360_gene_set-Chemokine_Signaling

Genes (18): GZMK, KLRB1, KIR2DL4, GZMA, KLRK1, CTSW, KLRG1, KIR2DL3, KLRD1, GZMH, KIR2DS4, NCR1, PRF1, KIR3DL2, GZMB, NKG7, GNLY, KIR3DL1
Column: 41698_2025_1158_MOESM6_ESM.xlsx-Tumor_360_gene_set-Cytotoxicity

Genes (45): PCNA, EME1, RAD51, ATM, MLH1, PARP3, RAD54L, PARP2, SOD1, H2AX, TIMELESS, PCLAF, FANCI, RIMS2, BLM, BRIP1, KPNA2, BRCA1, RUVBL1, DTL, CLSPN, LIG1, FANCD2, TP53, UBE2T, ATRX, PARP1, RPA3, XRCC2, FEN1, DNA2, MSH2, VCP, FANCA, EXO1, POLE, RAD51AP1, NEIL3, CHEK2, RAD54B, CHEK1, ATR, BRCA2, TP73, RNF111
Column: 41698_2025_1158_MOESM6_ESM.xlsx-Tumor_360_gene_set-DNA_Damage_Repair

Genes (42): CD44, LAMA2, COL6A2, TGFB2, COL4A2, ITGA8, TGFB3, CEACAM1, ITGA5, ITGB1, ITGB6, ITGB5, FBN1, LAMA4, SDC1, SERPINE1, CDH1, THBS1, MMP9, THBS2, LAMB3, ITGAV, TGFB1, FBLN2, CD47, ITGB3, ITGB8, LAMC1, VWF, CASP3, KLK2, ITGA1, COL6A1, LAMC2, ITGA11, FMOD, LTBP1, COL6A3, ITGAX, LAMB1, DCN, COL4A1
Column: 41698_2025_1158_MOESM6_ESM.xlsx-Tumor_360_gene_set-ECM_Remodeling_Metastasis

Genes (10): SOS1, SRC, EGFR, NRAS, SACK1A, PIK3CA, MEF2B, EGF, HRAS, PIK3R1
Column: 41698_2025_1158_MOESM6_ESM.xlsx-Tumor_360_gene_set-EGFR_Signaling

Genes (69): GRHL2, CDH1, SNAI2, PTGS2, GSK3B, MTOR, STAT3, CCR7, HIF1A, NANOG, SOX2, POU5F1, HDAC1, EGF, MMP9, TP53, JUN, MUC1, SNAI1, LCN2, PIK3CA, CD44, AKT1, ROCK1, TLR4, LOX, EPCAM, CAV1, AR, WNT5A, ERBB2, ESRP1, DNMT1, IL6, KDM1A, CCL2, CXCR4, FOXA1, SMAD7, ZEB1, TGFB2, YAP1, TNF, JAK2, IGF1R, MYC, SHH, CTNNB1, ITGB1, PTEN, VEGFA, WWTR1, AURKA, ESR1, EZH2, MET, CCL21, SRC, CD274, HGF, NFKB1, MAPK3, TGFB1, GREM1, FGFR1, MAPK1, FOXM1, EGFR, KRAS
Column: 41698_2025_1158_MOESM6_ESM.xlsx-Tumor_360_gene_set-EMT

Genes (61): KDM6A, ARID2, RUNX1, BCL2L1, ARID1B, CD14, ZEB1, AGO2, KAT6B, KDM3B, CCNT1, PBRM1, HDAC1, NCOR1, BAX, EPC1, ARID4A, ATF7IP, CBX2, SPINT1, CLOCK, TRRAP, TET2, CD40, KAT2B, ZMYM2, ATM, RBBP5, CD86, MYC, BRMS1, KDM5A, ATF4, EP300, EZH2, SETD2, DICER1, KAT6A, KDM1A, KMT2A, ASH1L, AGO4, ATF2, ASXL2, SF3B1, TMPRSS2, BCL2A1, CSF1R, BIRC3, ATXN7, ARID1A, CREBBP, ARID4B, NSD1, TRAF1, JMJD1C, TP53, SIN3A, KLF5, CHD2, KMT2D
Column: 41698_2025_1158_MOESM6_ESM.xlsx-Tumor_360_gene_set-Epigenetic_Transcriptional_Regulation

Genes (14): SRC, EGF, HRAS, NRAS, PIK3R1, GRB7, ERBB2, PRKCA, AKT2, AKT1, PIK3CA, AKT3, SOS1, EGFR
Column: 41698_2025_1158_MOESM6_ESM.xlsx-Tumor_360_gene_set-ERBB2_Signaling

Genes (23): GNAI3, CXXC5, AGO2, FOXA1, ATF4, NCOA2, KRT16, PLCB3, ESR2, CCNT1, KRT17, KAT2B, RUNX1, ESR1, NOS3, KDM1A, AGO4, EP300, KPNA2, CALML3, MYB, STAG2, SMC3
Column: 41698_2025_1158_MOESM6_ESM.xlsx-Tumor_360_gene_set-Estrogen_Signaling

Genes (16): ESRP1, FGFBP1, BRAF, PIK3CA, NRAS, MAPK1, MAPK3, FGFR2, HRAS, PIK3R1, ESRP2, GALNT3, SOS1, FGFR3, FGF7, FGFR1
Column: 41698_2025_1158_MOESM6_ESM.xlsx-Tumor_360_gene_set-FGFR_Signaling

Genes (26): NDUFB1, ALDOA, NCOR1, PRKACA, COX5B, NDUFA2, TPI1, HK2, MAPK14, GLUD2, LDHA, GABPA, GLUD1, IDH1, PKM, ADH1A, CREB1, NCOA2, PGK1, PFKFB3, ATF2, PDK1, ALDH1A3, IDH2, SLC2A1, PFKP
Column: 41698_2025_1158_MOESM6_ESM.xlsx-Tumor_360_gene_set-Glucose_Metabolism

Genes (6): GLUD2, GLUD1, GPT, SLC1A5, RIMKLB, GLUL
Column: 41698_2025_1158_MOESM6_ESM.xlsx-Tumor_360_gene_set-Glutamine_Metabolism

Genes (14): GSK3B, SMO, PRKACA, PSMB7, VCP, PSMB10, PTCH1, PTCH2, NF1, PSMB9, P4HB, RASA1, CDK6, SHH
Column: 41698_2025_1158_MOESM6_ESM.xlsx-Tumor_360_gene_set-Hedgehog

Genes (29): TGFB3, EDN1, FLT1, SERPINE1, P4HA2, EGLN3, PRKCB, PKM, PDK1, ALDOA, CA9, LTBR, TPI1, ANGPT2, ADM, HK2, LDHA, TEK, PFKP, EP300, RBX1, SLC2A1, HMOX1, IGFBP3, PFKFB3, NOS3, HIF1A, NOS2, PGK1
Column: 41698_2025_1158_MOESM6_ESM.xlsx-Tumor_360_gene_set-HIF1_Signaling

Genes (33): TEAD1, AMOTL2, ITGB2, SMAD7, SERPINE1, LATS1, AXL, FRMD6, TJP1, YAP1, STK3, FSTL1, TP73, ITGB5, SOX2, SLIT2, BIRC5, TGFB2, WWTR1, SNAI2, CDC20, CTNNA1, SAV1, TEAD2, STK4, WWC1, TOP2A, THBS1, CDH1, TNS1, PARD3, CASP3, TGM2
Column: 41698_2025_1158_MOESM6_ESM.xlsx-Tumor_360_gene_set-Hippo_Signaling

Genes (30): CD34, SOX2, POU5F1, MYC, FEN1, PRIM1, LIG1, WRAP53, TERF2IP, RB1, RFC3, RFC2, TERT, IGF1R, RFC4, BCL2, RPA3, NANOG, POLE, DNA2, TP53, ABCG2, PCNA, EZH2, RUVBL1, CD44, DKC1, STAT3, EPAS1, KRAS
Column: 41698_2025_1158_MOESM6_ESM.xlsx-Tumor_360_gene_set-Immortality_Stemness

Genes (58): CYFIP1, LAIR1, ITK, HAVCR2, NFAM1, CEACAM3, TYROBP, MYD88, PTGS2, SIGLEC5, MNDA, LCK, ITGAM, LYN, PKM, VCP, LCN2, GNAI3, ITGAV, OSM, ITGB3, LILRB2, ITGB2, CYBB, NOS2, PTGER2, SELL, C3AR1, ITGAL, HUWE1, LTB, SIRPA, LTA, PTGER1, HCK, FPR1, FCAR, ITGB1, GSTM4, CEACAM1, PA2G4, CD14, CD33, S100A12, ITGAX, CD53, TLR3, CD300A, OSMR, CD47, SIGLEC9, PTGER4, PLAU, LTBR, CD68, DOCK2, PTGER3, SLPI
Column: 41698_2025_1158_MOESM6_ESM.xlsx-Tumor_360_gene_set-Inflammation

Genes (36): IRF3, IFNAR2, HLA-B, HLA-DRB1, HLA-DQA1, PSMB9, JAK2, PSMB10, MX1, OAS2, IFNGR2, SP140, CD44, OAS3, SOCS1, EIF4G1, CGAS, IRF7, HLA-C, IFNAR1, IRF4, STING1, JAK1, IFNA1, B2M, HLA-E, MAPK3, SOCS3, KPNA2, STAT1, IFNG, ICAM1, OAS1, HLA-A, IRF1, PTPN6
Column: 41698_2025_1158_MOESM6_ESM.xlsx-Tumor_360_gene_set-Interferon_Response

Genes (27): CSF2RA, IL4R, CSF1R, IL12B, IL6ST, IL7R, IL15, IL2RA, IL15RA, IL11, IL12RB1, CRK, IL9R, IL2RG, IL10, IL22RA2, IL27RA, IL10RA, SDC1, CSF2RB, IL2RB, IL3RA, SYK, IL21R, CSF3R, IL7, IL6
Column: 41698_2025_1158_MOESM6_ESM.xlsx-Tumor_360_gene_set-Interleukin_Signaling

Genes (11): STAT3, STAT4, SOCS3, STAT1, JAK1, PTPN6, MCL1, SOCS1, JAK2, JAK3, RAF1
Column: 41698_2025_1158_MOESM6_ESM.xlsx-Tumor_360_gene_set-JAK-STAT_Signaling

Genes (5): CPT2, ACOT12, ADH1A, SREBF1, EHHADH
Column: 41698_2025_1158_MOESM6_ESM.xlsx-Tumor_360_gene_set-Lipid_Metabolism

Genes (66): PDGFRA, JUN, NF1, EGFR, IL2RB, HGF, MAP2K2, NRAS, PRKACA, CDK1, ITGB3, RAF1, TSPAN1, PSMB10, MAPK1, KIT, EGF, TEK, IL2RG, HSPB1, VWF, ERBB2, RBX1, MAPK3, JAK1, JAK3, SRC, MAPK14, MAP2K1, PSMB7, MAP3K14, FLT3, ALK, PSMB9, LAMTOR2, MAP3K7, MYC, RET, PDGFB, SOS1, IQGAP1, ABL1, CSF2RB, FGF7, KRAS, MAPK13, PAK2, CDCP1, DUSP6, JAK2, AGO4, PDGFRB, AGO2, MET, RRAS2, IL6, CSF2RA, MALL, BRAF, IL2RA, MAPK8, ERBB3, HRAS, IL3RA, PHB1, RASA1
Column: 41698_2025_1158_MOESM6_ESM.xlsx-Tumor_360_gene_set-MAPK_Signaling

Genes (20): CRK, TNS4, LAMB3, STAT3, LAMA4, HGF, SRC, LAMB1, SOS1, SPINT2, ITGB1, LAMA2, NRAS, PIK3CA, MET, SPINT1, HRAS, LAMC2, PIK3R1, LAMC1
Column: 41698_2025_1158_MOESM6_ESM.xlsx-Tumor_360_gene_set-MET_Signaling

Genes (22): SORD, TCOF1, FASLG, HK2, NME1, PA2G4, MCM4, FASTKD4, TERT, AIMP2, PLK1, LDHA, CDK4, MGA, CCNE1, CCNA2, BYSL, MYC, SRM, PPAN, THBS1, PHB1
Column: 41698_2025_1158_MOESM6_ESM.xlsx-Tumor_360_gene_set-Myc

Genes (18): IDO1, MST1R, ENTPD2, NOS2, ADORA2B, IDO2, SELL, CD209, ENTPD1, MS4A4A, ARG1, ADORA2A, MS4A2, CD84, CD163, PTGS2, NT5E, CD38
Column: 41698_2025_1158_MOESM6_ESM.xlsx-Tumor_360_gene_set-Myeloid_Immune_Evasion

Genes (48): CD14, TRAF6, PLAU, CCL19, LTA, TLR4, NFKB1, CD40LG, ICAM1, PLCG2, BTK, PARP1, LTB, CCL4, MAP3K7, MAP3K14, CD40, TRAF1, TNFAIP3, BIRC3, ZAP70, BCL2A1, CCL13, CFLAR, NFKB2, PRKCB, TLR2, CCL21, PTGS2, TRAF2, TNF, LY96, LCK, LYN, CHUK, MYD88, LAT, IKBKG, TNFSF11, SQSTM1, TNFSF13B, REL, RELB, BCL2L1, LTBR, TNFSF14, SYK, CARD11
Column: 41698_2025_1158_MOESM6_ESM.xlsx-Tumor_360_gene_set-NF-kB_Signaling

Genes (10): WNT5A, MAML2, FZD1, DLL3, NOTCH3, JAG1, FZD7, HDAC1, KAT2B, SPEN
Column: 41698_2025_1158_MOESM6_ESM.xlsx-Tumor_360_gene_set-Notch_Signaling

Genes (25): CYBB, KEAP1, ERO1A, PRDX1, P4HB, NCF1, GPX1, HMOX1, SOD1, PRDX2, TXNRD2, NUDT2, TXN, TXN2, CCS, PRDX6, NCF2, NFE2L2, GABPA, GSR, ATOX1, ABCC1, GSTM4, ATP7A, MAFG
Column: 41698_2025_1158_MOESM6_ESM.xlsx-Tumor_360_gene_set-Nrf2_Oxidative_Stress

Genes (16): SUPT16H, MDM2, SSRP1, TP53, CCNK, FANCD2, CHEK1, CDK12, GTSE1, TP73, PMAIP1, SERPINB5, FANCI, ATM, ATR, COP1
Column: 41698_2025_1158_MOESM6_ESM.xlsx-Tumor_360_gene_set-p53_Signaling

Genes (24): COL6A3, SRC, HRAS, PDGFB, PDGFRB, PIK3CA, STAT3, COL6A1, COL4A2, COL6A2, PIK3CB, STAT1, THBS2, THBS1, NCK1, PDGFRA, GRB7, COL4A1, CRK, PIK3R1, PIK3R2, SOS1, NRAS, RASA1
Column: 41698_2025_1158_MOESM6_ESM.xlsx-Tumor_360_gene_set-PDGF_Signaling

Genes (20): E2F1, NFKB1, CDK4, ITPR1, CCNA2, CCNE2, RB1, CDKN2A, HMGA1, CCNE1, CDKN1A, ATM, CDK6, TP53, ITPR3, IL6, MAPK14, MDM2, E2F2, CDK2
Column: 41698_2025_1158_MOESM6_ESM.xlsx-Tumor_360_gene_set-Senescence

Genes (19): HAVCR2, CD276, TNFRSF18, LAG3, PDCD1, CTLA4, ADORA2A, CD80, CD86, TIGIT, CD27, ICOS, CD40LG, CD40, CD274, PDCD1LG2, CD28, TNFRSF9, TNFRSF4
Column: 41698_2025_1158_MOESM6_ESM.xlsx-Tumor_360_gene_set-T-cell_Costimulation

Genes (18): TOX4, HAVCR2, TCF7, PDCD1, TBX21, CD44, LAG3, HIF1A, TOX3, ENTPD2, TOX, CD86, CD244, CTLA4, TIGIT, KLRG1, EOMES, TOX2
Column: 41698_2025_1158_MOESM6_ESM.xlsx-Tumor_360_gene_set-T-cell_Exhaustion

Genes (32): CD4, CD8B, ICOS, CDK4, PDCD1, FOS, CARD11, VAV1, CTLA4, LCK, PTPN6, PTPRC, CD6, TRAT1, TNF, ZAP70, NFATC2, IFNG, LAT, CD247, NCK1, CD3E, CD40LG, CD28, CD3D, PAK2, JUN, CD8A, GRAP2, CD3G, IL10, ITK
Column: 41698_2025_1158_MOESM6_ESM.xlsx-Tumor_360_gene_set-TCR_Signaling

Genes (35): BMPR1A, BHLHE40, LAMB3, FBLN2, PDGFB, IL11, SKIL, SMAD7, SH3PXD2A, BTK, ITGB1, B4GALT1, BMPR2, SOX7, GREM1, LRRC32, FBN1, JAG1, THBS1, TGFB1, LOX, FMOD, TFDP1, TGFB2, RBL1, TGFB3, S1PR1, DCN, NBL1, IQGAP1, PTGS2, INHBA, ACTG2, TGFBR2, LTBP1
Column: 41698_2025_1158_MOESM6_ESM.xlsx-Tumor_360_gene_set-TGF-beta_Signaling

Genes (12): FASLG, TNFRSF9, TNF, TNFSF8, TNFRSF17, CD27, TNFSF14, TNFRSF4, TNFSF11, TNFRSF18, FAS, TNFSF13B
Column: 41698_2025_1158_MOESM6_ESM.xlsx-Tumor_360_gene_set-TNF_Superfamily

Genes (10): MAGEC1, FOLH1, CEACAM1, MSLN, KLK3, GPNMB, MAGEC2, MLANA, B4GALNT1, MUC16
Column: 41698_2025_1158_MOESM6_ESM.xlsx-Tumor_360_gene_set-Tumor_Antigen

Genes (16): HSPB1, VEGFD, SPHK2, KDR, ABI1, PLCG2, FLT4, VEGFA, MAPK13, MAPK14, VEGFB, PLA2G4A, NOS3, FLT1, WASF2, VEGFC
Column: 41698_2025_1158_MOESM6_ESM.xlsx-Tumor_360_gene_set-VEGF_Signaling

Genes (19): RAC3, CTNNB1, RUVBL1, FZD8, CHD8, TRRAP, SKP2, TCF7, PLCB3, WNT5A, FZD4, PTCH1, FZD7, JAG1, SOX7, APC, CACYBP, RBBP5, FZD1
Column: 41698_2025_1158_MOESM6_ESM.xlsx-Tumor_360_gene_set-Wnt_Signaling

Genes (753): IL12RB1, SPINT2, ATF2, MAP3K14, CHMP2A, CCS, HUWE1, CBX2, TTK, GSK3B, EME1, FAS, OSMR, ALDH1A3, TGFB1, BCL2, NFKB1, TAPBP, CCNB2, KLK2, TRAF6, CTNNB1, CCR1, ACKR2, ATOX1, IKBKG, TOX4, SIGLEC5, CD53, ARG1, AURKB, LCK, FPR1, IDO2, ACKR3, NCR1, CD68, NUDT2, IL6, GLUD2, ITGAL, FANCD2, KIF23, FZD4, MAGEC1, DICER1, MX1, MAFG, POLE, PTCH1, PRDX1, NOS2, BCL2A1, IL15, GRB7, TOX, YAP1, SQLE, PLCB3, HK2, EZH2, SLPI, TNFRSF9, ITGB8, JAK3, AURKA, JMJD1C, TIGIT, IFNGR2, SPIB, SDC1, HRAS, ABCC4, STAT3, TNFRSF4, SETD2, IL11, CDH11, RB1, PTGER3, SOS1, RICTOR, NFATC2, EDN1, CHEK2, CXCR6, GALNT3, NUF2, RUNX1, PARP3, TGM2, ITGB1, TEAD1, CD274, CSF3R, PRDX2, MKI67, FGFR2, CCL19, B4GALNT1, TNFAIP3, PARP2, MAPK3, TYROBP, OAS2, ERO1A, MET, KDM1A, HLA-A, EIF2AK3, PARD3, IL22RA2, PIK3CB, SIN3A, SNAI2, ZAP70, RFC2, ARID2, VEGFC, GTSE1, RBL1, KDM3B, HLA-DRB1, CCNF, DTL, CD84, STIP1, CD86, TXN2, SPINT1, LAMTOR1, CYFIP1, CD3E, FLT4, TERT, SLC2A1, UCHL5, IQGAP1, ICOS, NRAS, SQSTM1, SUPT16H, PIK3R2, TGFB2, ARID1B, FOXP1, BYSL, IFNAR1, DNA2, CD44, LILRB2, NSD1, ITPR1, CCL5, KLK3, ENTPD2, C3AR1, TCOF1, INHBA, LTA, CLSPN, RBBP5, TRAT1, LAMC1, IRF1, ITGB3, RFC4, TPI1, CDC25A, ERN1, CCNB1, TXN, KIR2DL4, NOS3, ZMYM2, STK3, CPA3, FSTL1, NANOG, CXCR4, CD27, WNT5A, IL12B, PLK1, CCR4, FOS, TGFB3, TOP2A, IL7, IL2RB, HGF, IL3RA, SPHK2, DCN, FOXA1, NDUFA2, KIR3DL1, TNFSF11, TNFSF14, MYL9, RPA3, RET, NCK1, BAD, DLL3, NFAM1, CD244, RPTOR, CD14, TPD52, PDGFB, CTSW, PPAN, S100A12, KIR3DL2, FCRL2, CDK4, ARID4A, KIF2C, PFKFB3, ADM, FZD8, XBP1, NCF1, ITGB5, CD209, HMOX1, TAP1, PTGER4, SKA1, CD8A, ARID4B, STING1, RAC3, CARD11, PBRM1, SMS, JAK1, RRAGC, LAIR1, PARP1, MS4A1, FGFR3, CDCA8, GPX1, NT5E, KIR2DS4, PDGFRB, SNAI1, MAPK8, CFLAR, PCLAF, ABI1, P4HA2, E2F2, LYN, ATXN7, CEACAM3, PSMB7, KRT16, CTNND1, RASA1, LTBR, WRAP53, MSH2, BUB1, FGFBP1, IRF7, PRKCB, IRF3, AKT1, POU5F1, SSRP1, SKIL, MTOR, FZD1, HSPB1, NFKB2, IL2RG, UGDH, BIRC3, SELL, PCNA, ATG4B, ICAM1, ADORA2B, PTGS2, PTEN, PLA2G4A, BLK, EOMES, PAK2, PFKP, CD163, GZMB, PTCH2, TBX21, CSF1R, IDH1, CREBBP, TNFSF13B, ATG101, ESR1, CENPA, KLRK1, PGK1, SIGLEC9, IFNG, NCOR1, STAG2, GSR, ATM, RUVBL1, MAP2K2, CPT2, GREM1, PTPRC, LAMTOR2, NCOA2, FANCA, HJURP, MALL, UBE2T, HDC, EGF, SF3B1, KLF5, ACOT12, RNF111, MS4A4A, CD3D, ITGA11, JUN, PRKCA, LAMA4, CCND1, CDCP1, COL6A3, IGFBP3, ZEB1, TRRAP, SOX7, OAS3, PTGER2, PIK3CD, TNS4, CCL13, DNMT1, BTK, CXXC5, LAMC2, AKT1S1, SLIT2, MCM2, DOCK1, ADH1A, FLT3, CD47, IL7R, ATG2B, PIK3R5, CD247, CD276, AIMP2, BUB1B, HIF1A, STAT1, FOLH1, ESRP1, KDM6A, GSTM4, CCNE2, COL6A2, MLST8, NCAPG, BRMS1, LIG1, SMC3, FGF7, LTB, CAV1, SHH, IL10, AMOTL2, KIR2DL3, KLK4, CDKN2A, ALK, JAG1, CCL21, IFNA1, SORD, NKG7, TAP2, ARID1A, CD8B, MAML2, ABCC1, MCL1, KLRB1, TNFSF8, HLA-B, ACTG2, PNOC, SH2D1A, ITPR3, FMOD, STAT4, FRMD6, TEK, MLANA, PIK3R4, KAT6A, MSLN, BRIP1, PRIM1, PDK1, PKM, PTGER1, MAPK1, LAMTOR4, RB1CC1, AKT3, UBE2C, COL4A2, CCR2, NEK2, HLA-E, PDLIM5, TJP1, CDKN1A, VCP, IDH2, TNFRSF18, RFC3, ROCK1, CD28, NFE2L2, ESRP2, CTLA4, SPDEF, IL10RA, CDC20, KAT2B, WASF2, CCR5, HDAC1, MNDA, DOCK2, HCK, RRM2, MUC1, DKC1, CD3G, TP53, NBL1, KAT6B, TET2, OSM, CSF2RA, CD38, TEAD2, PSMB10, KRT17, GNAI3, LAMTOR5, THBS1, NEIL3, ITGAX, GNLY, TMPRSS2, TCF7, FOXM1, CDK2, ATF4, GRAP2, BMPR1A, ABL1, CTNNA1, AR, ELOVL5, MAGEC2, CCL4, ITGAM, KMT2A, COL6A1, BHLHE40, SOCS1, MST1R, CLOCK, PLEK2, FOXP3, IL21R, VEGFA, BAX, SRM, MYB, LRRC32, DUSP6, LCN2, CREB1, CMKLR1, TP73, MGA, IL27RA, TLR4, ERBB3, MYBL2, CDC25C, SERPINE1, MTHFD2, BCL2L1, TPX2, CD34, MAP2K1, KDR, GPT, PHB1, CD300A, PIK3CA, ATP7A, WWTR1, FBLIM1, SLC1A5, ITGB2, CD40LG, ITGA1, EXO1, SAV1, CCNK, ATRX, CXCL11, ALDOA, PMAIP1, EGLN3, CDH5, EGFR, FCAR, LDHA, FLT1, HLA-DQA1, XRCC2, GABPA, TIMELESS, IDO1, LAMA2, SH3PXD2A, ITK, CCNT1, ANGPT2, ASXL2, BLM, PDPK1, PLCG2, HMGA1, CD40, TOX3, KLRG1, TNF, GZMK, ATF7IP, CCNA2, BRCA1, VEGFB, KMT2D, SRC, IRF4, BRAF, LOX, LAT, TSPAN1, GLUL, LAMB1, KPNA2, MYC, EPC1, TNFRSF17, IGF1R, ITGB6, IL9R, ABCG2, B2M, NME1, CDCA5, CXCL9, TLR3, CSF2RB, SMO, TXNRD2, CD6, GZMH, SOCS3, TOX2, MCM4, FGFR1, RELB, RAD51AP1, PA2G4, WWC1, EPCAM, IL4R, MUC16, CASP3, IFNAR2, EIF4G1, PLAU, TCL1A, LATS1, AGO2, REL, KEAP1, HAVCR2, TERF2IP, LY96, SKP2, CALML3, COP1, EHHADH, SREBF1, E2F1, KRAS, VAV1, EPAS1, CHEK1, GMPS, LMNB1, AGO4, RAD54L, BIRC5, TUBG1, OAS1, FBN1, CHUK, CD80, SOD1, SYK, NKX3-1, CRK, VWF, ACSL3, COX5B, RAD54B, CA9, AKT2, NOTCH3, SLC7A5, ASH1L, ROCK2, LAG3, KLRD1, FANCI, RAF1, EP300, CDH1, MAP3K7, ATR, CCNE1, FBLN2, PDCD1, MDM2, CDK12, SIRPA, FASTKD4, SERPINB5, GABARAP, CD33, RAD51, MMP9, MLH1, APC, PSMB9, MAPK13, ADORA2A, CYBB, IL6ST, LIN9, KDM5A, SMAD7, FASLG, PRKACA, LAMB3, PDGFRA, CXCL10, IL2RA, ERBB2, GLUD1, PRF1, ITGA8, CDK6, TFDP1, ESR2, B4GALT1, PIK3R3, FZD7, NF1, ENTPD1, GRHL2, MYD88, CCR7, ITGA5, SFN, AXL, SACK1A, NDUFB1, TRAF1, WEE1, CD22, IL15RA, KIT, CHD8, P4HB, THBS2, PDCD1LG2, PGF, COL4A1, CGAS, JAK2, GZMA, BMPR2, PRDX6, CCND2, JUP, MS4A2, CXCR2, H2AX, BRCA2, CD4, PIK3R1, NCF2, TGFBR2, STK4, BCAP31, RIMKLB, HLA-C, PARVA, HSD11B1, MAPK14, FEN1, RBX1, CD19, PTPN6, LTBP1, ITGAV, GPNMB, TNS1, CEACAM1, KIF20A, VEGFD, SOX2, CDK1, CCL2, EIF4EBP1, CACYBP
Column: 41698_2025_1158_MOESM7_ESM.xlsx-All_genes-Tumor_Signal_360

Genes (13): S1PR1, SETBP1, STAP1, BANK1, MEF2B, CHD2, CDK9, TLR2, RRAS2, TRAF2, SPEN, SP140, RIMS2
Column: 41698_2025_1158_MOESM7_ESM.xlsx-All_genes-MCL_Specific

Genes (41): DNMT1, BUB1B, B4GALT1, CCL5, KLRD1, KLRB1, STAT4, ITPR3, FANCA, E2F2, KLRG1, CTSW, CD247, UBE2C, CXCL10, BRIP1, STING1, SLC1A5, EOMES, NCR1, LTB, DLL3, ENTPD1, GNLY, CSF1R, CD68, NKG7, GZMA, RB1, RAD54B, CDK2, CD4, ITGB2, IL2RB, SQLE, MKI67, CCNE1, GZMK, IL7R, EGLN3, GRAP2
Column: 41698_2025_1158_MOESM8_ESM.xlsx-DEG_counts-upperSymbol

Paper: PMC12639073 (part 2 of 2)
